Paper: PMC9236134 (part 2 of 2)
Source: Rummagene, which extracts columns of genes from supplementary tables. Genes are given as human symbols even where the study used another organism, and not in the table's order.

Column: DataSheet_4.xlsx-state1-Unnamed_0; DataSheet_4.xlsx-state1-gene
Caption: Click here for additional data file
Genes (1747): AAGAB, ABCE1, ABCF1, ABCG1, ABHD17C, ABI1, ABLIM1, ACADVL, ACAP2, ACAT2, ACKR3, ACP1, ACP5, ACTB, ACTG1, ACTL6A, ACTN4, ACTR3, ADAM10, ADAM15, ADAM28, ADAM8, ADAR, ADD3, ADH5, ADH7, ADI1, ADIPOR1, ADISSP, ADM, AFDN, AGFG1, AGPS, AHNAK2, AHSA1, AIM2, AIMP1, AIMP2, AK4, AKAP13, AKR1A1, AKR1B10, AKR1C2, AKR1C3, ALDH16A1, ALDH1A3, ALDH2, ALDH3A1, ALDH3A2, ALDH3B2, ALDOA, ALG3, ALYREF, AMPD3, AMTN, ANAPC11, ANAPC13, ANAPC16, ANAPC5, ANG, ANGPTL4, ANK3, ANKLE2, ANKRD11, ANKRD37, ANKRD9, ANLN, ANO6, ANP32B, ANP32E, ANTKMT, ANXA1, ANXA2, ANXA3, AOPEP, AP2M1, AP2S1, APEX1, APOBEC3A, APOL1, APOL6, APRT, AREG, ARF6, ARG2, ARHGAP21, ARHGAP27, ARL2, ARL4A, ARL4D, ARL5B, ARL6IP1, ARL6IP4, ARL6IP5, ARL8B, ARLN, ARMC10, ARPC1B, ASPM, ATF3, ATG3, ATIC, ATOSB, ATP11B, ATP13A3, ATP1A1, ATP1B1, ATP1B3, ATP2B4, ATP5F1A, ATP5F1B, ATP5F1C, ATP5F1D, ATP5F1E, ATP5IF1, ATP5MC1, ATP5MC2, ATP5MC3, ATP5ME, ATP5MF, ATP5MG, ATP5MJ, ATP5MK, ATP5PB, ATP5PD, ATP5PF, ATP5PO, ATP6V1D, ATXN1, ATXN10, AURKAIP1, AURKB, B3GNT5, B3GNT8, B4GALT4, BACE2, BACH1, BAIAP2L1, BANF1, BBX, BCAM, BCAR1, BCL10, BCL11A, BCL2L1, BCL3, BCLAF1, BDH1, BEX3, BHLHE40, BICDL2, BIK, BIRC5, BLVRB, BMP2, BNIP3, BNIP3L, BOLA3, BRIX1, BSG, BST2, BTF3, BTG1, BUB3, BUD23, BZW1, BZW2, C11orf58, C12orf57, C1GALT1, C1QBP, C1R, C1S, C3orf52, C6orf132, C9orf78, CA12, CA9, CAB39, CACYBP, CALD1, CALM1, CALM2, CALM3, CALML3, CALML5, CAMK2N1, CAP1, CAPRIN1, CARHSP1, CAST, CAVIN3, CBR1, CBR3, CBX3, CBX5, CCDC25, CCDC3, CCDC34, CCL20, CCNA2, CCNB1, CCNB2, CCND1, CCNI, CCNL1, CCT2, CCT3, CCT4, CCT5, CCT6A, CCT7, CCT8, CD151, CD24, CD55, CD59, CD68, CD74, CDA, CDC123, CDC20, CDC50B, CDCP1, CDH1, CDH3, CDIPT, CDK1, CDK2AP1, CDK4, CDKN1A, CDKN2B, CDKN3, CEACAM1, CEACAM5, CEACAM6, CEACAM7, CEBPB, CENPA, CENPE, CENPF, CENPW, CEP55, CERS3, CETN2, CFDP1, CFH, CHCHD10, CHCHD2, CHD4, CHD9, CHIC2, CIAO2A, CIB1, CINP, CIP2A, CISD1, CISD3, CITED4, CKAP5, CKS1B, CKS2, CLDN4, CLDN7, CLDND1, CLIC3, CLIP1, CLNS1A, CLPTM1L, CLTB, CMIP, CMSS1, CNBP, CNDP2, CNFN, CNN3, CNPY2, CNPY3, COA3, COA4, COA6, COA8, COMMD4, COMT, COMTD1, COPS3, COPS6, COPS9, COPZ1, COPZ2, COQ4, CORO1C, COX14, COX4I1, COX5A, COX5B, COX6A1, COX6B1, COX6C, COX7A2, COX7A2L, COX7B, COX7C, COX8A, COXFA4, COXFA4L2, COXFA4L3, CPNE1, CRABP2, CRB3, CRIP1, CROT, CSE1L, CSNK1A1, CSNK1E, CST6, CSTA, CSTB, CTHRC1, CTNNBIP1, CTSB, CTSL, CTSV, CTTNBP2NL, CUTA, CXADR, CXCL10, CXCL11, CXCL17, CXCL8, CXCL9, CYB5R1, CYB5R2, CYBA, CYC1, CYCS, CYP1B1, CYSRT1, DAAM1, DAPK3, DAPP1, DBF4, DBI, DCAF13, DCTPP1, DCUN1D3, DCUN1D5, DCXR, DDIT4, DDRGK1, DDX1, DDX18, DDX21, DDX24, DDX39A, DEDD2, DEGS2, DEK, DENND2B, DENND2C, DEPDC1, DFFA, DGCR6L, DHRS1, DHRS3, DHRS7, DHRS9, DHX36, DHX9, DKC1, DLD, DLG1, DLGAP4, DLGAP5, DMAC1, DNAJA1, DNAJB1, DNAJB2, DNAJB6, DNAJC19, DNAJC21, DNAJC7, DNAJC8, DNASE2, DNMT1, DNPH1, DOCK9, DPM2, DPY30, DRAP1, DRC9, DSC2, DSC3, DSG2, DSG3, DSP, DTYMK, DUOX2, DUOXA2, DUS1L, DUSP1, DUSP5, DUSP6, DUSP7, DUT, DYNC2I2, DYNLT2B, DYNLT3, EBNA1BP2, EBPL, ECH1, ECHDC1, ECHS1, ECI1, ECM1, ECT2, EDN2, EEF1B2, EEF1D, EEF1E1, EEF2, EFHD2, EFNB1, EFNB2, EGLN1, EGLN3, EGR1, EHD1, EHD4, EHF, EI24, EID1, EIF1AX, EIF2AK2, EIF2S1, EIF2S2, EIF2S3, EIF3A, EIF3B, EIF3E, EIF3G, EIF3I, EIF3J, EIF3K, EIF3M, EIF4A1, EIF4EBP1, EIF5A, EIF5B, ELAVL1, ELF3, ELK3, ELL2, ELOB, EMC10, EMC4, EMP1, ENAH, ENO1, ENO2, ENSA, ENY2, EPHA2, EPHB3, EPHX1, EPHX3, EPRS1, EPS8L1, ERG28, ERGIC2, ERH, ERI3, ERO1A, ERP29, ERP44, ERRFI1, ESF1, ESYT2, ETFB, ETS2, EVPL, EZR, F11R, F3, FAABTP, FABP4, FABP5, FADS1, FAIM, FAM110C, FAM162A, FAM174C, FAM177A1, FAM25A, FAR1, FAT2, FAU, FBL, FBLIM1, FBXO32, FBXO9, FDFT1, FDPS, FDX1, FEM1B, FERMT1, FGF11, FGFBP1, FHL2, FIS1, FKBP1A, FKBP3, FLNB, FLRT3, FOS, FOSL1, FOSL2, FOXM1, FOXO3, FRMD6, FSCN1, FTH1, FUCA2, FUS, FUT3, FXYD3, FXYD5, FYB1, FZD6, G0S2, G3BP1, GABRP, GADD45A, GADD45B, GADD45GIP1, GALNT1, GAPDH, GART, GAS6, GBP1, GBP4, GCHFR, GCSH, GDI2, GET3, GFM1, GFUS, GGCT, GHITM, GJA1, GJB2, GJB3, GJB4, GJB5, GJB6, GLO1, GLRX3, GLRX5, GLS, GLTP, GMNN, GMPS, GNA15, GNG12, GOT1, GOT2, GPAA1, GPC1, GPCPD1, GPI, GPNMB, GPR15LG, GPRC5A, GPX1, GPX2, GPX3, GPX4, GRHL1, GRHL3, GSPT1, GSTK1, GSTP1, GSTZ1, GTF2I, GTF3A, GTF3C6, GTPBP4, GTSE1, H2AJ, H2AX, H2AZ1, H2AZ2, H3-3B, H4C3, HACD3, HADH, HADHA, HAS2, HAS3, HBEGF, HCAR2, HCAR3, HDDC2, HDGF, HEBP2, HELLS, HEPHL1, HIBCH, HIF1A, HILPDA, HINT1, HINT2, HK2, HLA-B, HLA-C, HLA-DMA, HLA-DPA1, HLA-DRA, HLA-DRB1, HLA-E, HLTF, HM13, HMGB1, HMGB2, HMGB3, HMGN1, HMGN2, HMGN3, HNRNPA1, HNRNPA2B1, HNRNPA3, HNRNPAB, HNRNPC, HNRNPD, HNRNPDL, HNRNPF, HNRNPH1, HNRNPK, HNRNPM, HNRNPR, HNRNPU, HOXA10, HOXA9, HP1BP3, HS3ST1, HSD17B10, HSP90AA1, HSP90AB1, HSP90B1, HSPA1A, HSPA1B, HSPA8, HSPA9, HSPD1, HSPE1, HTATSF1, IARS1, ID3, IDH1, IDH2, IDO1, IDS, IER2, IER3, IER5L, IFI16, IFI35, IFI44, IFI44L, IFI6, IFIT1, IFIT2, IFIT3, IFITM1, IFITM2, IFITM3, IFNGR2, IFT57, IGF2BP2, IGFBP3, IGFBP4, IGFBP6, IGFL1, IL1A, IL1R2, IL1RN, IL20RA, IL32, IL36G, ILF2, ILF3, IMP4, IMPDH2, INHBA, INPP1, INSIG2, INTS10, INTS6, IQGAP1, IRAK1, IRF6, ISCU, ISG15, ISG20, ISOC2, ITGA2, ITGA5, ITGA6, ITGB1, ITGB4, ITPA, ITPKC, ITPRID2, ITPRIPL2, IVL, IZUMO4, JMJD1C, JPT1, JTB, JUN, JUNB, JUP, KARS1, KCMF1, KCNK1, KCTD1, KCTD11, KDM5B, KDM7A, KIF20B, KIF22, KIF23, KIFC3, KLC3, KLF3, KLF4, KLF5, KLF6, KLF7, KLHDC7B, KLK10, KLK11, KLK8, KNL1, KNOP1, KPNA2, KPNB1, KRT10, KRT13, KRT14, KRT15, KRT16, KRT17, KRT19, KRT5, KRT6A, KRT6B, KRT6C, KRT80, KRTCAP3, KRTDAP, LAGE3, LAMB3, LAMC2, LAMTOR1, LAMTOR2, LAMTOR4, LAP3, LAPTM4B, LARP4, LCN2, LDAF1, LDHA, LDHB, LEPROT, LGALS1, LGALS3, LGALS3BP, LGALS7, LLPH, LMO4, LMO7, LOX, LPAR3, LPCAT3, LRP1, LRPPRC, LRRC8A, LRRC8C, LRRFIP1, LSM2, LSM4, LSM5, LSM6, LSM7, LSM8, LSR, LTV1, LUC7L3, LURAP1L, LY6D, LY6E, LYPD3, LYRM2, LYST, M6PR, MACF1, MAD1L1, MAD2L1, MAF, MAF1, MAFF, MAFK, MAGOH, MAGOHB, MAL2, MALL, MALSU1, MALT1, MAP3K13, MAP3K8, MAP3K9, MAP4K4, MAP7D1, MAPK6, MARCKSL1, MARK3, MAST4, MAZ, MB, MBNL1, MBOAT2, MCL1, MCM3, MCM4, MCTS1, MDH1, MDH2, MDK, MEF2A, MET, METAP2, METRNL, METTL5, MIB2, MICOS10, MICOS13, MIDN, MINDY2, MIS18BP1, MKI67, MKNK2, MLEC, MLF2, MMAB, MMP1, MMP10, MMP12, MMP28, MMP7, MMS22L, MPZL2, MPZL3, MROH2A, MRPL1, MRPL11, MRPL12, MRPL14, MRPL15, MRPL16, MRPL17, MRPL18, MRPL19, MRPL20, MRPL21, MRPL27, MRPL3, MRPL32, MRPL34, MRPL36, MRPL37, MRPL4, MRPL40, MRPL42, MRPL47, MRPL50, MRPL51, MRPL52, MRPL54, MRPL55, MRPL57, MRPS10, MRPS11, MRPS12, MRPS15, MRPS16, MRPS18B, MRPS18C, MRPS21, MRPS23, MRPS26, MRPS33, MRPS34, MRPS35, MRPS5, MRPS7, MSN, MT-ATP6, MT-CO1, MT-CO2, MT-CO3, MT-CYB, MT-ND1, MT-ND2, MT-ND3, MT-ND4, MT-ND4L, MT-ND5, MT-ND6, MT1E, MT1X, MTDH, MTHFD1, MTHFD2, MTLN, MTSS1, MUC1, MUC16, MVP, MX1, MXD1, MXI1, MYCBP2, MYDGF, MYL6, MYO1E, MYO6, MZT1, MZT2B, NAA10, NAA15, NAA20, NAA38, NAA50, NABP1, NACA, NAE1, NAMPT, NANS, NAP1L4, NAPRT, NARS1, NASP, NAXE, NBL1, NCBP2, NCCRP1, NCF2, NCOA7, NDRG1, NDRG2, NDUFA1, NDUFA11, NDUFA12, NDUFA13, NDUFA3, NDUFA9, NDUFAB1, NDUFAF4, NDUFAF8, NDUFB1, NDUFB10, NDUFB11, NDUFB2, NDUFB3, NDUFB4, NDUFB5, NDUFB6, NDUFB7, NDUFB8, NDUFC1, NDUFC2, NDUFS3, NDUFS5, NDUFS6, NDUFS7, NDUFS8, NDUFV1, NECTIN2, NECTIN4, NEDD4L, NEDD8, NET1, NFE2L2, NFE2L3, NFIA, NFIC, NFKBIA, NFKBIZ, NHERF1, NHP2, NIBAN2, NIFK, NINJ1, NIPA1, NIT2, NME1, NMI, NOC2L, NOL3, NOL7, NOLC1, NOP56, NOP58, NPEPPS, NPM1, NQO1, NR2F6, NRIP1, NUB1, NUCKS1, NUCLEOLIN, NUDC, NUDT1, NUDT3, NUDT5, NUDT8, NUF2, NUMB, NUP107, NUP42, NUPR1, NUSAP1, NXPH4, OAS2, OAZ1, OCIAD1, OLA1, ORC6, OSBP2, OSMR, OSTC, OVOL1, P2RY1, P4HA1, P4HA2, PA2G4, PABPC4, PADI1, PAFAH1B3, PAICS, PAK1IP1, PARD6B, PARK7, PARP1, PARP14, PARP9, PAXX, PBK, PBX1, PCBP1, PCBP2, PCDH1, PCLAF, PCNA, PCSK7, PDAP1, PDCD2, PDCD4, PDCD5, PDCD6, PDGFA, PDIA6, PDLIM4, PDLIM5, PDPN, PEBP1, PELI1, PEPD, PERP, PFDN2, PFDN4, PFDN5, PFKFB3, PFKP, PFN1, PGAM1, PGF, PGK1, PGM2, PGP, PGRMC1, PHB1, PHB2, PHF14, PHLDA1, PHLDA2, PHLDB2, PHPT1, PI3, PICALM, PIGX, PIM1, PIR, PITHD1, PKP1, PLA2G4D, PLA2G4E, PLAAT4, PLAT, PLAU, PLAUR, PLEK2, PLEKHM1, PLIN2, PLIN3, PLK1, PLOD2, PLP2, PLS3, PMEPA1, PML, PNCK, PNKD, PNMA5, PNN, PNP, PNRC1, POLD2, POLE3, POLE4, POLR1F, POLR1H, POLR2B, POLR2E, POLR2F, POLR2G, POLR2H, POLR2I, POLR2J3, POLR2K, POLR2L, POMP, POP5, POP7, PPA2, PPARD, PPFIBP1, PPIA, PPIB, PPIG, PPIH, PPL, PPM1G, PPP1CB, PPP1CC, PPP1R15A, PPP1R3B, PPP2R2A, PPP2R2C, PPP4R1, PPT1, PQBP1, PRC1, PRDM1, PRDX1, PRDX3, PRDX4, PRDX6, PRKDC, PRMT1, PRPF31, PRPF40A, PRSS22, PRSS3, PRSS8, PRXL2A, PSAT1, PSIP1, PSMA1, PSMA2, PSMA3, PSMA4, PSMA5, PSMA7, PSMB1, PSMB2, PSMB3, PSMB4, PSMB5, PSMB6, PSMB7, PSMB8, PSMB9, PSMC1, PSMC2, PSMC3, PSMC4, PSMC5, PSMD1, PSMD11, PSMD2, PSMD3, PSMD7, PSME1, PSME2, PSME3, PSMG1, PSMG3, PTAFR, PTBP1, PTGES, PTGES2, PTGES3, PTGFRN, PTHLH, PTMA, PTMS, PTPN12, PTPRE, PTTG1, PUF60, PUM3, PYCARD, PYGL, PYURF, QSOX1, RAB10, RAB11A, RAB11FIP1, RAB1A, RAB31, RAB8B, RAC1, RAC2, RACK1, RAD23A, RALB, RAN, RANBP1, RANGAP1, RAP2B, RAPH1, RASIP1, RBBP7, RBIS, RBM25, RBM26, RBM3, RBM8A, RBMX, RBP1, RBX1, RCAN1, RCC2, RCN1, RCN2, RCOR1, RDH11, RESF1, REX1BD, REXO2, RFC4, RGS2, RHCG, RHOB, RHOC, RHOF, RHOQ, RHOV, RICTOR, RIF1, RIOK3, RIT1, RNASEH2A, RND3, RNF11, RNF144B, RNF149, RNF187, RNF19A, RNF19B, RNF213, RNF7, RNPS1, RORA, RPA2, RPA3, RPF2, RPL10A, RPL11, RPL12, RPL13, RPL13A, RPL14, RPL15, RPL18, RPL18A, RPL19, RPL21, RPL22, RPL23, RPL23A, RPL24, RPL26, RPL27, RPL27A, RPL29, RPL3, RPL30, RPL31, RPL32, RPL34, RPL35, RPL35A, RPL36, RPL36A, RPL37A, RPL38, RPL39, RPL4, RPL41, RPL5, RPL6, RPL7, RPL7A, RPL8, RPL9, RPLP0, RPLP1, RPLP2, RPN2, RPP25, RPS10, RPS11, RPS12, RPS13, RPS14, RPS15, RPS15A, RPS16, RPS17, RPS18, RPS19, RPS19BP1, RPS2, RPS21, RPS23, RPS24, RPS25, RPS26, RPS27A, RPS28, RPS29, RPS3, RPS3A, RPS4X, RPS5, RPS6, RPS7, RPS8, RPS9, RPSA, RRAS, RRM1, RRM2, RSL1D1, RSL24D1, RSRC1, RTL8C, RTN4, RTRAF, RUVBL1, RUVBL2, RWDD1, RYBP, S100A10, S100A2, S100A6, S100A7, S100A8, S100A9, S100P, SAA1, SACK1A, SACK1G, SAMD1, SAMHD1, SAP18, SAT1, SBSN, SCEL, SCO2, SCP2, SCPEP1, SDC1, SDC4, SDCBP2, SDF2L1, SDHC, SDHD, SDR16C5, SEC61G, SEC62, SELENOP, SEMA4B, SERBP1, SERINC2, SERP1, SERPINB1, SERPINB13, SERPINB2, SERPINB4, SERPINB5, SERPINB7, SERPINB8, SERPINB9, SERPINE1, SERTAD1, SERTAD2, SESN3, SET, SF1, SF3B3, SF3B5, SFN, SFPQ, SH3BGRL3, SH3GL1, SH3PXD2A, SHB, SHMT2, SIGMAR1, SIVA1, SKA2, SKIC8, SKIL, SKP1, SLC16A1, SLC16A3, SLC1A5, SLC22A23, SLC25A3, SLC25A39, SLC25A5, SLC25A6, SLC2A1, SLC38A5, SLC6A8, SLCO4A1, SLIRP, SLK, SLMAP, SLPI, SMARCA5, SMC1A, SMC4, SMIM30, SMS, SMTN, SNRNP70, SNRPA, SNRPA1, SNRPB, SNRPC, SNRPD1, SNRPD2, SNRPD3, SNRPE, SNRPF, SNRPG, SNU13, SNX5, SNX9, SOCS1, SOCS2, SOD1, SOD2, SOWAHC, SOX4, SP100, SPAG9, SPCS1, SPINK5, SPON2, SPRR1A, SPRR1B, SPRR2A, SPRR2D, SPRR2E, SPRR3, SPTSSA, SQLE, SQOR, SRD5A3, SRM, SRP14, SRP72, SRPRB, SRSF1, SRSF10, SRSF2, SRSF3, SRSF7, SSB, SSBP1, SSBP3, SSNA1, SSR4, SSRP1, SSU72, ST14, STARD7, STAT1, STK17A, STK24, STMN1, STOM, STOML2, STUB1, STX11, SUCLG1, SULF2, SULT2B1, SUMO3, SUPT16H, SUSD4, SYCP2, SYNCRIP, SYNJ2, TACSTD2, TAF15, TAF1D, TALDO1, TAP1, TAP2, TAPBP, TASOR2, TAX1BP3, TBCA, TBCB, TCEA3, TCEAL4, TCN1, TCP1, TEDC1, TFDP2, TGFA, TGFB1, TGM1, TGM5, THBD, THEM6, TIAM1, TIMM10, TIMM13, TIMM50, TIMM8B, TIMM9, TIMMDC1, TIMP3, TINAGL1, TINF2, TIPARP, TJP1, TJP2, TK1, TKT, TLE4, TLE5, TM4SF1, TM7SF3, TMA7, TMBIM1, TMEM106C, TMEM109, TMEM141, TMEM147, TMEM14A, TMEM14C, TMEM158, TMEM160, TMEM165, TMEM205, TMEM208, TMEM237, TMEM238, TMEM40, TMEM41A, TMEM45A, TMEM45B, TMEM54, TMEM79, TMEM91, TMEM92, TMEM9B, TMPO, TMPRSS11D, TMPRSS11E, TMPRSS2, TMPRSS4, TMSB10, TMTC3, TMX2, TNFAIP2, TNFAIP3, TNFRSF18, TNFSF10, TNNT1, TOB1, TOMM22, TOMM40, TOMM7, TOMM70, TOP2A, TP53, TPBG, TPD52, TPD52L1, TPI1, TPM4, TPRG1, TPRKB, TPT1, TPX2, TRAP1, TRAPPC1, TRAPPC2L, TRIAP1, TRIB1, TRIM22, TRIM28, TRIM44, TRIM56, TRIP10, TRIP6, TRMT10C, TRMT112, TSC22D1, TSC22D2, TSC22D3, TSN, TSPAN1, TSPAN13, TSPO, TSR3, TSTD1, TTC9, TTYH3, TUBA1B, TUBA1C, TUBA4A, TUBB, TUBB2A, TUFM, TUFT1, TXN, TXN2, TXNDC17, TXNIP, TXNL1, TXNL4A, TYMP, TYMS, U2SURP, UBA6, UBALD2, UBC, UBE2B, UBE2C, UBE2D3, UBE2G1, UBE2G2, UBE2H, UBE2J1, UBE2L6, UBE2Q2, UBE2R2, UBE2S, UBE2T, UBE3C, UBL4A, UCHL3, UFC1, UGCG, UMPS, UPF3B, UPP1, UQCC2, UQCC3, UQCR10, UQCR11, UQCRB, UQCRC1, UQCRC2, UQCRFS1, UQCRH, UQCRQ, URI1, USP1, USP14, VAMP5, VASP, VAV3, VBP1, VCL, VEGFA, VMP1, VPS4B, VRK1, VSNL1, WARS1, WASF2, WASL, WDR83OS, WFDC2, WFDC5, WNT7B, WSB1, XPO1, XPOT, XRCC5, XRCC6, XRN2, YBX1, YDJC, YIF1A, YPEL5, YWHAE, YWHAQ, YY1, ZBTB43, ZDHHC13, ZDHHC21, ZFAND5, ZFP36, ZFP36L1, ZFP36L2, ZNF146, ZNF185, ZNF385A, ZNF414, ZNF428, ZNF593, ZNF750, ZNRD2, ZWINT

Column: DataSheet_4.xlsx-state1pn-Unnamed_0; DataSheet_4.xlsx-state1pn-gene
Caption: Click here for additional data file
Genes (216): ABLIM1, ACTB, ADAR, AIG1, AK3, AKR1C2, ALCAM, ALDH1A3, ANXA1, APOBEC3A, APP, ARL6IP5, ARLN, ASS1, ATF3, ATP5PO, BAIAP2L2, BDH1, BGN, BIK, BMP2, BNIP3, C3orf52, CA12, CALML5, CAPRIN1, CAV1, CAV2, CAVIN1, CBX3, CCL20, CD151, CD24, CD55, CD74, CDA, CDKN1A, CEACAM7, CLDN4, CLIC3, CLTB, CNFN, COL17A1, COL7A1, CP, CRCT1, CRIP2, CSTA, CSTB, CTSZ, CUTA, CUX1, CXCL10, CXCL8, DMKN, DSC2, DST, DUOX2, EDN2, EEF1B2, EEF1D, EIF2AK2, ERO1A, FABP5, FAM25A, FBLN1, FGFBP1, G0S2, GJB2, GJB6, GLTP, GPRC5A, GPX1, GPX4, H1-10, HBEGF, HEPHL1, HILPDA, HMGB3, HSPA1A, HSPA6, HSPG2, ID1, IDO1, IER5, IFI16, IFIT3, IFITM2, IGFBP3, IGFBP4, IGFBP6, IGFL1, IL1A, IL1R2, IL1RN, IL32, IL36G, IL36RN, IMPA2, INHBA, IRF1, ISG15, ISG20, ITGA3, ITGA6, ITGB4, ITPKC, IVL, JUP, KRT1, KRT13, KRT14, KRT15, KRT16, KRT17, KRT19, KRT5, KRT6B, KRT6C, KRT8, KRTDAP, LDHB, LITAF, LYPD3, MALL, MMP1, MMP10, MMP12, MRPS22, MT-ND1, MT1E, MT1G, MT2A, MTDH, MTSS1, MXD1, NUCKS1, NUCLEOLIN, ODF2L, P4HA1, PERP, PI3, PLAU, PLAUR, PLIN2, PNISR, PNP, PRDM1, PRSS22, PRSS3, PSMB9, PTMA, RBM17, RBPMS, REL, RHCG, RPL12, RPL13, RPL22, RPL23A, RPL37A, RPL4, RPL6, RPL7, RPS15, RPS18, RPS2, RPS3, RPS8, RYR1, S100A14, S100A8, S100A9, SBSN, SCP2, SDCBP2, SERPINB1, SERPINB2, SERPINB5, SERPINB7, SGK1, SLC20A1, SLC38A2, SLPI, SPAG9, SPATS2L, SPINK5, SPRR1A, SPRR1B, SPRR2A, SPRR2D, SPRR2E, SPRR3, SRSF10, SRSF11, ST13, STAT1, SULT2B1, SYNE2, TAPBP, TCIM, TFPI, TGFB1, TGM1, TM4SF1, TMEM40, TNFAIP2, TNFAIP3, TNFSF10, TP63, TUBA1C, TUBB2A, UPP1, WARS1, WFDC2, ZKSCAN1
